Gene lists read by software from the paper's tables and supplementary files (Rummagene). Names were converted to human gene symbols, whatever the organism studied; row order is not kept.

Genes (11): CTLA4, APC, TUBG1, FANCD2, ITGB2, CHEK2, TFPT, EPHA4, MAP2K7, PAK2, PXN
Column: BJH-192-577-s001.docx-2-BCP-ALL
Caption: a Becton Dickinson Influx cell sorter with BD sortware 1.2.0 (BD Biosciences, see Figure **S1**)  Data S1. Supplemental methods. Table SI. IC50 values of individual patient samples following BCL‐2 inhibitor treatment. Table SII. Proportions of LPC subpopulation in individual samples and IC50 values following BCL‐2 inhibitor treatment. Table SIII. Median fold change in expression of genes in acute lymphoblastic leukaemia (ALL) LPC compared to normal HSC. Fig S1. Gating strategy for sorting leukaemia subpopulations. Fig S2. Expression of anti‐apoptotic and pro‐apoptotic BCL‐2 genes in BCP acute lymphoblastic leukaemia (ALL) and normal cells. Fig S3. Microarray analysis of anti‐apoptotic and pro‐apoptotic BCL‐2 genes in T‐cell acute lymphoblastic leukaemia (T‐ALL) and normal cells. Fig S4. Functional grouping of differentially expressed genes  Click here for additional data file

Paper: PMC8237230
